Source: Rummagene, which extracts columns of genes from supplementary tables. Genes are given as human symbols even where the study used another organism, and not in the table's order.

Genes (785): RAN, RPL22, GYS1, PRMT1, RPL7A, NOP2, MYL6, SLC44A1, RPS24, SPAST, GNG12, CORO1A, COPE, RSL1D1, PSMD6, RPS16, SEPTIN11, LGALSL, FHL1, WDR75, COPB2, CPSF7, GFUS, YWHAE, PSMD13, SLC16A1, AQR, KPNA2, CORO7, PSMC5, PCNA, SYNGR2, FBL, GET3, RPL35A, CNDP2, CD151, MAP4K4, NSF, CHMP5, RFC3, NONO, SMARCA5, TUBB, RPS9, PCOLCE2, PTGFRN, SGTA, NEFL, PFKP, EPRS1, GMPS, MTA1, CDC42, WDR1, HERC5, STIP1, DPYSL2, MTOR, TUBB6, C1QTNF3, SLC3A2, ARPC3, CD81, FTH1, SLC7A5, LDHB, HNRNPK, GATAD2A, VPS28, RPL18, BPNT2, PSMD5, EIF3H, RPL10A, ANXA11, PCDH7, RPS15A, CCAR2, HAT1, FKBP4, PFN1, SKIC8, EIF3B, KPNB1, CBS, SHMT1, PTP4A2, DYNC1LI1, RAP1B, PSMD7, HTRA1, SAR1A, ZC3HAV1, SF3B3, RPL18A, EIF4G1, NOP58, HSPA8, FARSB, G6PD, TSPAN14, MTHFD1, TENM3, CDK4, RALA, ENO1, RPS3, CDK9, LIG1, PDCD6, LARS1, LIMS1, OXSR1, HSP90AB1, THRAP3, MCM7, CHMP2A, RPLP2, XRCC5, PKM, HNRNPU, ARF4, RFC2, CRISPLD1, PYGL, FERMT2, RACGAP1, CXADR, DDX20, CAB39, GALK1, NCAPD2, RPA1, WDR6, SMC3, PSMD14, VTA1, DHFR, ALDH1A1, ILK, GOLM1, SLC2A1, FANCI, TUBB4A, PABPC1, DNAJC7, HGS, GCN1, MYH14, KIRREL1, GNA11, SLC29A1, EZR, CD99L2, RPS2, NMT1, FASN, SUSD5, IGSF8, PSMC1, EPB41L2, STX12, PPP1CA, PRPF8, RPL17, INA, RALB, UBA2, TTYH3, LPL, DYNC1I2, SNAP23, CDK1, ACTR2, RUVBL2, EXOSC10, ATP6V1B2, RPS23, ARF6, HNRNPL, NOTCH2, WDR46, HBS1L, RPL12, TOM1L1, DNAJB6, M6PR, TTLL12, SNRPD3, CCT7, IGF2BP1, MYBBP1A, HNRNPA0, EFTUD2, TARDBP, NCR3LG1, FSCN1, RACK1, PSMB1, RBBP7, HDAC2, FN1, PSMC4, ACTL6A, STXBP3, RPL3, SAE1, EDIL3, TRMT61A, EHD4, TRIM32, EIF3D, GANAB, STRAP, VPS4B, LMAN2, HSP90AA1, VPS37C, CANX, AIMP2, CHD4, RPS19, CD9, HMGCS1, SLC39A6, IGF2BP3, FARSA, RPL14, CHMP4A, CNP, TUBA4A, TCP1, CPNE8, SLC19A2, ANXA7, SRP68, RPS5, AKR1A1, RAB34, GFPT1, RBBP4, XRN2, SCAMP3, WDR26, NRP2, KIF11, NOL6, VASP, RCC2, HDAC1, SRSF4, NSFL1C, DOCK7, MVB12B, NAP1L1, YWHAH, UBA6, RCC1, RAB13, TNPO1, FERMT3, MCM6, PDCD6IP, ADAMTS13, PSMA4, SYNJ2BP, SERINC1, XRCC6, STUB1, CAD, PTGES3, COPA, ATP1A1, UMPS, YWHAZ, ANXA5, POLE, RPL31, SLC1A5, SCRIB, IPO11, RPL6, DDX17, ACO1, YES1, IFIT2, CTPS1, VCP, TFRC, PPP2R1A, TSC22D3, FLNA, UGDH, CPNE2, TOLLIP, EIF3I, ADK, IRS4, SH3GL1, NDRG1, ARCN1, RPS3A, RAP2C, VPS35, SLC1A3, NOP56, MARCKS, JAM3, ASNS, NEFM, KIFBP, CFL1, RPL28, TSG101, TUBB2A, RBM14, SND1, SLITRK5, ADH5, EIF4G2, PSMD2, TXN, MCM5, CD63, APOM, PSMD1, PGM1, TRA2A, TSPAN3, HNRNPA3, ABCF1, RAB21, SMC2, GSK3B, KHDRBS1, DNAJA1, SDCBP, VARS1, COPB1, NTPCR, CLIC4, PSMB7, DAG1, NUP93, ASCC3, GEMIN4, DIP2B, IARS1, PGK1, CPNE1, CDK2, WDR36, TRMT6, SMPDL3B, XAB2, MITD1, RP2, HSPA4, CPNE3, GMDS, PTPRS, BCAS2, MPZL1, EIF3L, MSN, VPS25, ACACA, DNM1L, RANBP1, RANBP2, DNAAF5, TP53RK, AFDN, RTCB, CD46, ALDOA, NOB1, MYH9, MATR3, ITGA4, ITM2B, U2AF1, CHMP3, NRP1, YWHAB, SEPTIN7, NUP205, LSR, PRDX1, ATP1B3, ADGRL2, F13A1, F11R, ABCE1, TKT, CAP1, SRI, PPP1R7, ACOT7, GNAS, SLC38A2, RUVBL1, NWD1, TSPAN9, GRWD1, STAM, RHEB, CYFIP1, MVB12A, GNAI3, SAMHD1, PDE5A, ARRDC1, RPL15, SURF4, KIF5B, GET4, ALDH9A1, CBR1, PLK1, HNRNPUL2, XPO7, POLR1C, DNAJB1, BCLAF1, DDX1, MAPK3, RPL27A, HSPB1, UBL4A, PABPC4, SRM, RAD50, RPL21, PSMC3, AURKB, SRSF5, MAP2K2, PRKDC, RPS14, MSH6, HNRNPDL, AKR7A2, RAB1A, UBE2L3, BYSL, PARVB, BRIX1, MCM3, CTBP2, OLA1, CD99, SEC22B, ELP3, RPL27, SRSF6, RAB10, NTMT1, CCT2, MCM4, CAPZA1, PIP5K1A, CD82, SMC4, SLC39A14, PSMC2, CCT5, HSPA5, EIF4A1, VPS37B, COPG1, GNA13, DRG1, TUBAL3, PSMA5, CD109, PPIH, UBQLN1, BAG6, H4C1, RPL9, APOB, SEPTIN9, CCT6A, PRKAR2A, HNRNPUL1, NSUN2, EEF1D, YARS1, SRRT, IMP3, IGSF3, TRAF2, PPP1CB, CCT8, PLD3, GSTP1, RPL11, B2M, MMS19, HYOU1, GART, PGD, TUBB3, EHD1, PRMT5, DSG2, CRNKL1, MPST, SFPQ, MFGE8, EEF2, PSMD8, DNM2, HLA-B, EEF1E1, VAMP3, PA2G4, IST1, CTNND1, NAA15, TUBB4B, EIF6, YWHAG, TPI1, SCARB1, RPS7, SLC38A1, RAB5C, SSRP1, SMCHD1, FAM120A, FXR1, STOM, IPO8, WDR82, ROBO1, EIF3M, RRM1, PRNP, TOMM34, UBQLN2, POLD1, AARS1, LDLR, SLC39A10, CACNA2D1, RAB14, RARS1, TOM1, CSE1L, PHGDH, DDX6, MAPRE2, HNRNPM, CKB, GNAI2, GPX3, PCBP2, USP5, HTATSF1, GLA, CLUH, GAPDH, RPL23, PRPF19, EIF4A3, MAVS, NAMPT, PTK7, MARCKSL1, RTRAF, XPO1, XPNPEP1, SYNCRIP, HLA-C, CHMP1A, GEMIN5, FYN, PACSIN3, EIF3K, CCT4, BROX, AIMP1, EIF2S1, RPS11, SRSF2, HEATR1, PPA1, TLN1, RPS18, MAGED2, CD2AP, ACTR1A, XPO5, SLC7A1, MAP7D3, MTA2, SNRNP200, APRT, UXS1, SPART, ABCF2, BAG5, MOV10, PPIA, PRDX6, EIF3E, RPS25, YWHAQ, RAB7A, TRMT112, SLC7A2, GJA1, LANCL2, PSMD3, EIF3F, CHMP1B, SMARCC1, TRIM28, EIF4E, CEP55, DNAJC5, CD47, RAB35, PPP1CC, RPL8, VIM, BSG, GAPVD1, EIF3A, SCYL2, POLR2B, MAT2A, UBA1, TARS1, AHCY, MOXD1, G3BP1, DDX5, NAPA, NCSTN, PRPF4, HRAS, ARHGEF2, PSMD11, RPS6, TRIP13, PES1, LTBP1, PRPF31, MTAP, ATIC, CSK, WDR77, POLR2A, UPF1, SRSF7, DHX16, YBX1, EEF1G, DDX21, RRAS2, RPL5, EML2, CFAP410, SNRPA1, CLIC1, GMPPA, UBR4, DHX9, PWP2, RPS12, LRRC57, CDK5, SF3B1, ANXA6, RAD23B, KARS1, MSH2, DRG2, GNAQ, ACLY, MLF2, RPS13, VPS4A, CAND1, UBXN1, PTPRF, NCAPH, YKT6, SNRNP70, CHMP2B, RPL4, MRI1, ATP6V1A, EHD3, SUPT16H, CCT3, PFKM, SRSF1, CKAP2, ACTR3, SNRNP40, EEF1B2, ASS1, PPIL1, PLSCR1, ULK3, TAGLN2, USP9X, RPS20, RPL13, NOC4L, RPL7, CPSF1, PLEK, OCLN, AFG2A, OTUB1, IFNB1, MYH10, POLR1A, PSMD12, CUEDC1, RPS6KA3, RPS8, TUBA1B, HNRNPH1, DYNC1H1, RPS17, DHX15, ARF5, CAPN7, EFNB1, PEF1, NEDD4L, IMPDH2, ITGB1, KIF23, TPD52L2, DNAJA2, CDC5L, DCD, CSDE1, TSPAN6, ZRANB2, TSPAN7, ATG3, RAB5B, UBQLN4, NPM1, CLTC, RPS27, RIOK1, PFKL, STX4, HLA-A, ELAVL1, MDN1, NANS, ELP1, EIF2S2, RPSA, ADAM10, IFIT1, PSMC6, CD276, CHMP4B, AP2B1, GDI2, RAB8A, EIF5A, MCM2, PARP1, DIS3, DARS1, PCBP1, RDX, ALDH1L1, SNX18, BUB3, RHOG, NCAPG
Column: LSA-2023-01972_TableS10.xlsx-Results_SET1-Gene_names

Genes (595): RPS14, FERMT2, DYNC1LI1, VARS1, HSP90AB1, ITGB1, SLC16A1, RAP2C, PSMD11, HNRNPK, SVIP, RSL1D1, RACK1, CAPN7, YWHAH, DDX1, EIF2S1, EHD4, NAP1L1, PSMC4, PSMD14, S100A8, CHMP3, VPS36, HRAS, MAT2A, IGF2BP1, SLC19A2, HSPB1, DDX19B, PPP1CB, RAB5A, UFD1, PSMB3, ARF6, GOLM1, HNRNPU, RAB21, SNRNP70, EFNB1, RAB1A, SRSF1, PSMD1, SLC7A1, SPAST, ANXA11, STX4, RPS7, PRDX1, PSMA6, TUBB6, CAD, KRT6B, KIF23, PSMF1, ATP6V1A, RPL27, CCT7, EEF1G, MCM3, PSMD7, RHOG, DNM1L, VCP, YKT6, MDN1, HTRA1, UMPS, PPP2R1A, MTHFD1, TAGLN2, RPL18, OBSL1, BCAS2, UGDH, CORO1A, GNAQ, APOB, RUVBL2, NCSTN, FARSB, ILK, RPL13, PRNP, RPL21, TSPAN7, EPHA2, ARRDC1, RPS4X, RPL23, RPL14, NSUN2, GDI2, TRAFD1, DCD, CC2D1A, CD63, CHMP4A, PACSIN2, PSMA2, UBXN1, ARF5, SLC38A2, FAM120A, PTPRS, PAIP1, RPL5, SRSF4, PCBP2, SEPTIN9, HYOU1, RPS16, SRSF5, ASNS, UBE3A, POLR2B, NPM1, NONO, CTPS1, PGD, KIF21A, MITD1, BROX, VPS28, BSG, ZFAND1, MAPRE2, PTGFRN, UBA1, SF3B1, PRPF19, ARF4, POLR2A, RAP1B, TFG, GOLGA7, RPL35A, IGSF3, SNRPD3, RPSA, RPS3, CD2AP, EIF3A, FAF1, DNAJC5, MCM4, VPS35, SRSF7, NCR3LG1, BUB3, STXBP3, RAP2B, RPS11, RTRAF, MVB12A, SCAMP3, CTNND1, PTP4A2, RAB10, ACLY, MOXD1, SRSF2, NOTCH2, SRSF6, VAMP3, PSMA4, HNRNPL, KHDRBS1, MYH9, OLA1, EIF4A1, LRRC57, SLC1A5, FERMT3, GNAI3, AIDA, SSRP1, VPS4A, STIP1, NANS, GEMIN4, RALB, HSP90B1, PCNA, PDCD6IP, RPL17, KPNB1, F11R, YWHAB, SRI, EZR, CHMP1B, UBXN6, FYN, ALDOA, TSPAN6, CKB, SMPDL3B, RPA1, SLC44A1, NEDD4L, GANAB, DDX17, CHMP2A, PPP1R7, DHFR, RAB8A, RPS5, PDCD6, UCHL5, RPL3, WDR77, PEF1, NRP2, ALDH9A1, CHMP4B, SUPT16H, EPB41L2, HLA-C, GCN1, TTLL12, IGSF8, PPP1CA, ATP1A1, MFGE8, DPYSL2, MTA2, YES1, APRT, CCT2, PTK7, CBR1, GNAS, TARDBP, DNAJA1, EDIL3, IST1, PRPS1, NSFL1C, USP5, SLC29A1, NOP58, XRCC6, ANXA6, SUSD5, CD46, RCC1, STRAP, PA2G4, CYRIB, SLC1A3, U2AF1, RAB5B, RPS6, SH3GL1, FSCN1, RALA, GJA1, SRP14, ABCE1, COPE, GLIPR2, CHMP1A, NPLOC4, HNRNPA0, AARS1, SNAP23, PSMD12, TPI1, RPL6, STUB1, CSNK1A1, EIF4E2, SERINC3, EEF1B2, TXN, DNAJA2, WDR1, PSMB1, SND1, B2M, TRIM32, RUVBL1, PGK1, THRAP3, DYNC1H1, NOP56, LGALSL, PLAA, RPL15, HNRNPM, TFRC, IRS4, SLC20A2, FKBP4, CD99, RPL8, DDX20, TOM1, RHOA, PPIH, WDR6, EPRS1, S100A9, LSR, RBBP4, SLC39A14, PSMC3, PFKL, MCM6, CCT6A, DYNC1I2, RPL34, SEPTIN7, VIM, ZRANB2, NOP2, GART, SCARB1, SMC2, ANXA7, ADGRL2, MYL6, RTCB, SYNCRIP, CFL1, ITM2C, MVB12B, LMAN2, PABPC1, EIF3B, EIF4H, CCT4, DNAJC7, RSU1, VTA1, TSPAN3, PRPF8, LARS1, BAG5, ZNF598, CXADR, SLC7A5, CSDE1, CD81, TSG101, PSMD3, EIF3D, GNAI2, GNG12, ANXA5, SMC4, TUBB4B, RPL11, MSH6, SF3B3, RPS18, GAPDH, RAP1A, CAPZA1, TUBB4A, MARCKS, COPB1, MAP4K4, EIF4G1, LDHA, EIF4E, PIP5K1A, TLN1, RPL4, GRWD1, DHX15, CDC6, COPB2, YWHAZ, ACTR1A, PABPC4, TSPAN14, ADAM10, RANBP1, SFPQ, DSG2, PRMT1, DDX6, RDX, TRIM28, CDC42, ARCN1, GNA13, RPS3A, PSMD2, EIF3E, TSLIG3A, PSMB7, EIF4A3, F13A1, MCM5, RPL12, CHMP5, DDI2, GIGYF2, PSMC5, PSMB6, RAB23, MOV10, RPL7, VPS25, PSMC1, RP2, PLK1, CLTC, KHNYN, YOD1, NRP1, RPS25, IARS1, PPIA, HSPA8, ATP1B3, CD151, RAD23B, RPS9, H4C1, MYH10, STOM, RAB7A, ENO1, YWHAE, PSMB4, MCAM, EIF3F, VPS4B, SLC6A15, AHCY, UPF1, LDHB, MATR3, RACGAP1, NAA15, EEF2, CPNE2, FARSA, RPS13, ITGA4, PSMA5, CCT8, HNRNPA3, DIS3, XRCC5, CLIC1, PSMD13, SEC22B, SLC38A1, UEVLD, VPS37B, DNAJB1, NSF, ACO1, AURKA, PFN1, EIF3I, MARCKSL1, FN1, SERINC1, EIF6, IMPDH2, GMPS, CD276, PRKDC, TOM1L1, RAD23A, GALK1, CNP, PPIL1, PFKM, PACSIN3, ARPC3, PSMB5, PHGDH, RPS19, PSMB2, GLA, YBX1, CSE1L, DDX21, RARS1, PSMA1, PSMC2, YARS1, DHX9, OCLN, RAB5C, MPZL1, EHD1, PSMC6, HSPA4, PSMD8, YWHAQ, NTMT1, TNIP2, GFPT1, RPL18A, RPS23, CCT3, EEF1D, STAMBP, DDX5, FASN, CUEDC1, DDX19A, RPS17, PSMA7, SNRPA1, PYGL, PRKAR2A, PSMD6, RPL31, MKRN2, RAB35, COPA, RPLP2, STAM, CCT5, CHMP2B, SDCBP, SLC3A2, TXNL1, CD9, ZC3HAV1, MSN, RPL7A, TTYH3, PPP1CC, PEBP1, PLSCR1, PSMD4, FLNA, RPL28, SLC2A1, PKM, PGM1, DARS1, CPNE8, HSPA5, SLC7A2, RAB13, DIP2B, TSPAN9, CKAP2, RRAS2, HSP90AA1, TCP1, RPS20, ATIC, RPL9, EIF3H, EIF3L, RAB14, ASS1, TUBA4A, PSMA3, M6PR, CD99L2, RHEB, PTPRF, CEP55, ITM2B, MCM7, SNRNP200, HERC3, NTPCR, PTGES3, CD47, RRM1, SLITRK5, HNRNPH1, MLF2, MAPK3, CD82, SLC39A10, ELP1, CTBP1, DNAJB6, VPS37C, RAN, RPS2, NMT1, TUBB, CPNE3, RPS8, CDK1, ULK3, PRMT5, TUBB2A, HOOK1
Column: LSA-2023-01972_TableS10.xlsx-Results_SET2-Gene_names

Genes (757): FLVCR1, LTBP1, DNAJB6, NOP2, XPO7, VTA1, DDX6, NTPCR, IMP3, CSK, MSH2, PSAT1, ATP1A1, CAPZB, RPA1, RHOG, ENO1, PSMB2, MTHFD1, CTPS1, SMC3, CHMP6, TBC1D31, TTLL12, LRRC57, HPRT1, HSPA5, SLC39A14, STOM, PFKL, NRP2, UBA1, RPL6, GABARAPL2, TPI1, TARDBP, PIP5K1A, YWHAB, PSMB3, FN1, CBS, DDX47, PGM1, DNAJB2, SSRP1, YWHAH, CDK9, VPS25, CD99L2, NCAPG, SLC39A10, RPS27, SEC22B, RP2, MLF2, TSLIG3A, TUBB6, EEF1B2, ANKRD13A, DNAJC7, ALDH9A1, LSR, STAM, CLDND1, PRDX1, MARCKSL1, GNG5, RPS15, FAM120A, THRAP3, SH3GL1, PSMC6, RPSA, GOLM1, MPZL1, RSL1D1, RPL15, NEFM, SRP14, HSP90AA1, EIF3A, PDIA3, XRN2, MDN1, SLC44A2, FBL, SCAMP2, HTRA1, BAG5, TAOK2, PPP1CB, RPL7, RAN, DDX21, G3BP1, PTGES3, ACSL4, UCHL5, STIP1, PYGL, ITGA4, APRT, NAP1L1, OTUB1, EHD4, PTPRS, GEMIN4, RPLP2, WDR6, DYNC1LI1, FYN, MCM5, PTGFRN, EPRS1, MARCKS, RAB35, FASN, F11R, ACOT7, CNP, AKR7A2, ZC3HAV1, DAG1, HNRNPA3, RPL13, TBL3, EEF1E1, RANBP2, LYN, NSFL1C, RPS19, ANXA11, DHFR, PDCD6, UBQLN1, SLC7A1, NUP93, ASNS, SNRNP70, SCYL2, EHD1, TRIP13, IPO8, SF3B1, YWHAZ, ILK, IST1, PRPF4, CCT8, RPL3, RAB9A, EDIL3, SRI, UGDH, RPS2, SLC7A2, ACLY, ALPL, CPNE1, SLC29A1, EIF3D, SCARB1, SF3B6, TOMM34, RPS25, ANXA7, CAD, GMPS, HNRNPM, PSMA3, DRG2, RAB7A, CSE1L, FARSB, PRKAR2A, PRMT5, BYSL, EIF4A1, TUBB2B, EIF3L, SNAP23, PSMD2, RPL8, HRAS, ATIC, TXN, AHCY, YKT6, NANS, GMPPA, PSMC3, BSG, POLR1A, WDR1, RRAS2, PARVB, RAB21, PSMD14, PSMD1, PLSCR1, CD47, ROBO1, CCT4, SMC4, ATP1B1, CCAR2, PWP2, RPS16, DDX17, GNG10, EFTUD2, PKM, ADAM10, KPNA1, DHX15, PABPC4, RBM14, RPL34, AURKB, RPL12, RAP2B, AARS1, MITD1, DCTN1, KIF11, RAB1A, STX4, RAB6A, UBR4, IARS1, RPL22, SLC1A5, CPNE3, RPS24, SMC2, NONO, PAICS, WDR77, IMPDH2, PEF1, VPS28, RPL23, DYNC1H1, HSP90AB1, UBA2, PRPF19, OXSR1, RTRAF, OLA1, SRSF6, RFC3, PLK1, DIS3, ELAVL1, RUVBL1, ATP1B3, RPL9, PSMA4, NOP56, RBBP4, CAPZA1, NOL6, BUB3, NOP58, GNA13, NCAPH, RAB34, CUEDC1, ANXA6, STRAP, DNM1L, RPL11, COPE, SPAST, PPP2R1A, GALK1, DDX5, SLC6A15, NSF, PSMB4, EEF2, RO60, SLC38A1, MAP4K4, HNRNPUL1, YBX1, EIF2S2, STX12, SYNCRIP, PRMT1, TFG, CHMP5, PSMB1, TLN1, RPL7A, CHMP4B, USP5, MCM2, CORO1A, PSMC1, KIFBP, CD2AP, SLC7A5, PTPRF, RAD23A, HGS, NCR3LG1, PCOLCE2, VPS37D, SNX9, HEATR1, SCRIB, G6PD, SMARCC1, CCT5, NME1, HNRNPH1, KHDRBS1, FLNA, CD151, DIP2B, SEPTIN11, RPS14, NTMT1, RAB13, UBE2L3, HSPA8, TOM1L1, CHMP1A, HSP90B1, SAMHD1, ABCF2, TSPAN7, LMAN2, RNF126, EIF6, GOLGA7, EIF3B, EEF1D, XRCC6, SRSF1, EIF4A3, NAPA, EIF4G1, RALA, DOCK7, RAB10, GNAI3, FARSA, GNAI2, YES1, GART, EML2, EEFSEC, HSPA4, RAB8A, POLR2A, SMPDL3B, POLR1C, SLITRK5, VPS35, PPP1CA, EIF2S1, GDI2, SHMT1, YWHAE, ATP6V1A, ACTR1A, PFKM, OCLN, PARP1, CD63, PGD, GCN1, MCM6, CD276, TCP1, SF3B3, NCSTN, NAA15, H4C1, UBTD2, PTP4A1, SRRT, PSMA7, SLC19A2, CLTC, IGSF8, BROX, RPL21, SLC38A2, CDC42, RPL10A, GYS1, PSMA1, CLUH, YWHAQ, PPIL1, PSMA2, TRAFD1, SNRPB2, SFPQ, IGSF3, PHGDH, RAP2C, ZRANB2, RPS3, CD81, TAGLN2, EPB41L2, TXNL1, PCBP1, PSMD8, ADH5, PTP4A2, HSPA4L, NSUN2, SNRPA1, ARF4, SNRPD3, RPL35A, MYL6, ARCN1, RANBP1, RPL18, VAMP3, HTATSF1, TRIM32, LDLR, GEMIN5, DARS1, ENPP1, RPS23, PES1, PFN1, ARF5, RHOA, RCC1, CCT7, RAP1A, SRM, DHX9, RPL14, RPS15A, VARS1, TUBAL3, DPYSL2, PABPC1, RPS8, RUVBL2, CHMP1B, MLF1, VRK1, USO1, SLC16A1, SCAMP3, MATR3, SEPTIN9, APOB, CD9, PSMA6, DHX16, RAB5B, F13A1, CANX, PPIA, UBA6, IRS4, TENM3, RPS20, CD99, VAT1, SLC2A1, PACSIN2, RAB23, MSN, PSMD4, YBX3, MCM3, SNX18, CD46, SNRNP40, RAB14, UMPS, FXR1, CPNE8, GJA1, CCT3, SRSF4, DYNC1I2, DSG2, GANAB, AIDA, GAPDH, ADK, RTCB, XRCC5, PCDH7, PSMB6, HNRNPA0, FSCN1, SLC1A3, TNPO1, SDCBP, ACACA, GPX3, TPP2, PPA1, M6PR, FHL1, RPL4, FERMT2, SYNGR2, COPA, CFL1, SNRNP200, SKIC8, MYBBP1A, KIF5B, RPS11, PSMD11, RPS9, CPNE2, UPF1, CD82, GLIPR2, MAPK3, EZR, ACO1, PSMC2, MSH6, PCNA, HYOU1, RPL27, ABCF1, RAD50, MVB12B, COPB2, DCAF1, ITGB1, RALB, YARS1, RHEB, VPS36, RPS3A, EIF3H, RACK1, TOLLIP, RPS4X, MCAM, GLA, DDX39A, SQSTM1, MOXD1, PEBP1, HDAC2, PRPF8, PPIH, PACSIN3, COPB1, FUBP3, CHMP2A, SLC3A2, PHB2, TRMT1L, TRIM28, RPL18A, PSMD12, IGF2BP3, NPM1, IGF2R, RPS6, XAB2, KPNB1, FABP5, RRM1, LARS1, DNAJB1, RPS13, PSMB7, TSG101, KIRREL1, TSPAN3, TUBB4B, WDR82, GNA11, CCT2, POLR2H, KARS1, SND1, GRWD1, TSPAN6, SRSF5, STXBP3, TRA2B, PSMD3, PRNP, HMGCS1, GNAS, VPS37B, CHMP4A, GFPT1, UBXN1, MMS19, BRIX1, MCM7, RPS18, DDX20, LDHA, PGK1, RAB22A, PSMC5, WDR36, CLIC4, DCD, CBR1, MAGED2, AQR, LDHB, SAR1A, MYH9, RACGAP1, CC2D1A, ELP1, MCM4, RDX, COPG1, POLE, STUB1, SMARCA5, SUSD5, ACTL6A, RPL17, MOV10, PPAT, ASS1, SLC44A1, EIF3F, RAB5C, SRP68, CACYBP, TTYH3, MFGE8, CHMP2B, IGF2BP1, USP14, NMT1, HNRNPUL2, PSMC4, HNRNPK, ALDOA, EEF1G, PDCD6IP, HNRNPL, PROCR, DCAF7, TRA2A, PPP1CC, STAMBP, RPL5, TUBB, CPSF1, EHD3, RBM25, CYRIB, RARS1, SRSF7, TSPAN9, SUPT16H, BCAS2, ADGRL2, RPL28, DNAJA2, NEDD4L, PSMD13, PCBP2, FAF1, VPS4A, PRKDC, CDK1, MTA2, WDR3, CKB, MVB12A, DNAJA1, PSMD6, PLEK, HNRNPU, RPL27A, RPS17, CXADR, POLD1, RAP1B, ITM2B, CCT6A, NRP1, HLA-B, ARF6, EIF4E, VIM, PSMD7, USP9X, CACNA2D1, NOC4L, IPO7, TUBB4A, PSMA5, CTNND1, DDX1, EIF3I, VCP, DNM2, BCLAF1, ZCCHC3, RAC1, ACTR2, XPO5, MAP2K2, SERINC1, NOTCH2, TUBA1B, MYH14, FERMT3, PFKP, RPS7, CSDE1, PTK7, WDR48, SRSF2, EIF3E, ARRDC1, GNG12, EFNB1, IGF1R, MAT2A, POLR2B, VPS37C, HSPB1, TFRC, RAD23B, DNAJC5, ANXA5, CDK5, PSMB5, RPS5, KIF23, ABCE1, UBQLN2, CLIC1, MYH10, AIMP2, CEP55, TUBA4A, KPNA2, MAPRE2, UCHL1, PA2G4
Column: LSA-2023-01972_TableS10.xlsx-Results_SET3-Gene_names

Genes (532): DPYSL2, CD63, DARS1, RPS14, BUB3, XAB2, RPL28, OCLN, PSMA4, RDX, FAF1, CDC42, STXBP3, DDX21, EHD3, TUBB6, SYNGR2, HSPB1, MDN1, EIF3L, RAB8A, CXADR, CCAR2, MAP4K4, TPP2, RAB23, RPS5, RPL7, SCAMP3, PTGES3, CHMP1B, STIP1, PDCD6, CAD, ENO1, SLC29A1, SLC44A1, AARS1, PHGDH, RAB34, FARSB, DYNC1H1, CHMP2A, PSMD2, SLC3A2, NOP2, RAB35, SF3B3, RAD23B, STX4, FLNA, UBA1, PSMD6, RUVBL2, YWHAH, RPS3A, ANXA6, CD47, NAA15, RPSA, HSPA8, LSR, PARP1, MTA2, DNAJA1, SDCBP, PKM, ILK, EIF3E, HMGCS1, BSG, HNRNPUL1, CPNE2, TSG101, SRSF5, COPA, PPP1CA, RPLP2, EIF4G1, CCT3, TUBA1B, UBXN1, TOLLIP, RFC3, SUPT16H, GNAI2, DNAJC7, RIOK1, RPL27, M6PR, VPS37C, RCC1, CD81, DNAJB5, RPL9, PRKAR2A, PTPRF, EIF3F, SHMT1, HYOU1, SNRPD2, CCT8, CCT5, TSPAN9, CHMP1A, RAP1B, IMPDH2, APOB, CLU, PPP2R1A, IARS1, CD46, SCARB1, NSFL1C, SLC6A15, SERINC1, DNAJC5, RRM1, SMC4, HNRNPK, RACK1, EFNB1, CD82, MATR3, EFTUD2, PSMB6, YARS1, GALK1, RRAS2, RSL1D1, PACSIN2, PSMD7, RHOG, VPS37B, ATP1B3, EIF4E, COPG1, RHOA, SLC38A1, RAB14, YBX1, CD2AP, XPNPEP1, PFKP, RPS9, RPS27, CD99, UBE2M, TRA2B, ACOT7, VAT1, SKIC8, RPS18, ARRDC1, PRNP, RPL21, PSMB4, PGK1, PTK7, TTLL12, PABPC1, CLTC, HSPA5, PSMD4, MAT2A, NEFM, DIS3, EEF1B2, SH3GL1, ALDOA, H4C1, OTUB1, TARDBP, GOLM1, SNRNP70, ACACA, CTPS1, GRWD1, PSMD8, WDR77, UMPS, ACTR1A, ULK3, VTA1, YWHAZ, BCLAF1, RPL35A, RAB1A, TUBB4B, TXNL1, BRIX1, PSMC1, PPIA, RAB10, FN1, TAGLN2, FKBP4, EEF1G, MAPK3, FASN, PFN1, RPL8, LARS1, PSMA5, YKT6, PPIL1, PSMC6, YES1, SAR1A, FERMT3, GDI2, SRSF6, MYL6, IGSF3, HNRNPM, UPF1, MCM6, COPB1, CACYBP, RPL13, GEMIN4, STX12, BROX, SLC19A2, PSMD11, CSDE1, ATP6V1A, RPL12, PSMC3, EPB41L2, PSMA2, MPZL1, THRAP3, PSMA7, MVB12B, MTHFD1, CD9, PACSIN3, PSMB1, DNAJB4, ITGB1, SND1, YWHAQ, CPNE3, TUBA4A, IGF2BP1, KIF23, TFRC, SLC38A2, RPS20, F13A1, FYN, TFG, PSMD1, GNG5, COPE, MYH10, DDX1, RPL5, RPS2, GJA1, CFL1, RAB5C, FNTA, SRSF4, GFPT1, TSPAN6, IST1, MVB12A, PSMA6, MLF2, CAPZA1, SRSF2, RPS6, APRT, ATIC, HNRNPU, RALA, EIF3M, SNAP23, RPS13, GNAS, GCN1, STRAP, RANBP1, PSMD3, PYGL, ELP1, HNRNPA0, AKR7A2, CHMP3, NPM1, EDIL3, MOV10, EPRS1, GLA, TOM1L1, EIF3I, TRA2A, ACLY, CKB, JAM3, HSP90AB1, COPB2, PSMB3, SLC7A5, EIF3H, RAP2C, SAMHD1, SRSF1, CCT6A, SLC1A3, TOM1, LDHA, CHMP5, RPS11, HSPA4, ANXA5, EHD4, NRP1, SLC16A1, RPL17, UCHL5, MITD1, HRAS, EZR, RHEB, PPP1CC, CDK1, RPS17, NSF, PSMA1, NANS, F11R, STAM, CSE1L, RAB7A, ASNS, DDX5, CBR1, TRIM32, ZC3HAV1, DCD, PFKL, CHMP4B, SNRPA1, EEF2, HNRNPL, CLIC1, HEATR1, EIF4A1, EHD1, PRMT1, PSMC2, RPS4X, ANXA7, RACGAP1, RPL27A, PDCD6IP, TRIM28, PSMC5, SLC7A1, TUBB2A, PSMD12, KPNB1, ASS1, PSMB2, HNRNPA3, RPL18A, POLR1C, CTNND1, CPNE8, VPS28, GAPDH, PEF1, USP9X, RPL18, XRCC5, RALB, DRG2, PRKDC, MFGE8, GMPS, SNRNP40, PSMD13, NEDD4L, STOM, VPS35, ARF4, UBA2, GYS1, RAD23A, SSRP1, HTRA1, TUBB, SRSF7, MSH6, RAN, PRDX1, TLN1, PCNA, PCBP1, TTYH3, PFKM, CD151, MAPRE2, NONO, YWHAB, SLC1A5, MCM5, PRPS1, EIF3D, ANXA11, PRPF19, GNAI3, STUB1, RPL6, RPL11, SLITRK5, PRPF8, HNRNPH1, CFL2, DDX20, SF3B1, RARS1, TPI1, CCT7, MYH9, PSMB5, DHX15, GANAB, DYNC1LI1, RUVBL1, PSMA3, BAG5, XRN2, RPL22, NSUN2, VIM, MSH2, RBBP4, MARCKSL1, WDR1, IRS4, DNAJB6, ZRANB2, ATP1A1, LMAN2, SRI, RPL3, VPS4A, FNTB, PTGFRN, DDX17, CNP, CORO1A, NOP58, NAP1L1, RPS16, RPS8, ABCE1, RPL7A, DNAJB1, RPS3, WDR6, ACO1, GLIPR2, DHX9, DYNC1I2, CANX, RPS7, GART, SMC2, ARF6, IGF2R, LDHB, ACTR2, MCM7, DIP2B, RTCB, EML2, VAMP3, GNA13, DSG2, CCT2, EIF4A3, SNRNP200, CHMP4A, RPL4, RPS15A, IGSF8, MARCKS, MSN, POLR2B, ALDH9A1, SFPQ, PA2G4, MCM2, KHDRBS1, RAC1, VARS1, ARCN1, MCM4, SEC22B, MCM3, TCP1, PSMC4, XRCC6, FARSA, CEP55, YWHAE, UBA6, PSMB7, DNAJA2, PCBP2, VCP, RPS25, EIF3A, HSP90AA1, PLSCR1, TSPAN3, PRMT5, HGS, CCT4, RPL15, GNG12, ACTL6A, PSMD14, XPO7, AHCY, EIF3B, DNM1L
Column: LSA-2023-01972_TableS10.xlsx-Results_SET4-Gene_names

Genes (670): YWHAQ, RBM25, MDN1, RBX1, COPB1, UBA2, CD58, CSE1L, LDHA, TSPAN4, ATIC, SYNCRIP, EIF3I, AP2A1, PSMA6, SRSF5, PSMC2, NRP1, RPS17, PPIL1, PSMD7, CD63, RFC3, TRA2A, IGF2BP3, RAB14, TTYH3, RAP2B, ITM2B, DNAJB2, PPP2R1A, DNAJC5, YES1, PFN1, FASN, RPSA, PA2G4, SNRPD1, RPS19, MLF1, RPL18A, RTRAF, PGD, CCT6A, SNRPD3, RPL34, HNRNPK, NDRG1, RPL23, RPL14, EIF3F, CUL4A, RPL11, GNAI2, PSMC4, PFKL, TUBB6, MOV10, EIF2S1, RAP2C, CTPS1, PSMD13, PABPC1, PTGES3, TCP1, BROX, TMED2, GEMIN5, MSH6, DIP2B, CD99L2, WDR1, PSMD14, TOM1L1, PPIH, PCDH7, EFTUD2, NANS, MAT2A, RNF126, STXBP3, CCT2, MFGE8, CD46, STAM, NOTCH2, POLR2H, PSMD6, OCLN, GRWD1, ILK, STX4, BAG5, UEVLD, PIP4K2C, SRRT, NRP2, SRSF4, CCDC8, NAP1L1, DHX15, NCSTN, NEDD8, ACTR1A, TPI1, CHMP5, KPNB1, FAM120A, FKBP4, IDH1, NSUN2, DIS3, NOP2, MYL6, GOLM1, ADGRL2, CAND1, SMC2, TLN1, CD2AP, ARF4, DDX20, RNF115, ARF5, RAB5B, SLC39A10, YOD1, TSPAN3, EIF4A3, RUVBL1, GNAS, CUEDC1, HMGCS1, PSMC6, DNAJB1, SND1, RPS14, RAB23, HLA-B, RPL17, CHMP2B, SRSF1, PSMA5, RPS20, SLC6A15, RBBP4, SLC19A1, AIDA, HRAS, MCM5, TSG101, MCM3, DHX9, PPP1CA, CTNND1, CAB39, RANBP1, GLE1, SNAP23, MCM4, CXADR, IVNS1ABP, VAT1, MITD1, RAB1A, SRSF6, OFD1, ANXA5, EPB41L2, IGF2BP1, CUL3, RPL12, EHD4, ACLY, EIF4G1, CHMP1A, RPS5, PSMA4, RALA, FYN, RPL7, IARS1, EPRS1, BPNT2, SLC39A14, YWHAZ, PTPRF, TOLLIP, SCAMP3, VTA1, ULK3, EML2, SCYL2, RAD23B, STOM, EDIL3, DNAJB6, CLIC1, UMPS, RTCB, RPS11, CSDE1, MVB12B, TUBA4A, ARF6, PTPRS, EIF5A, EIF3H, CD81, PCBP2, PSMC1, SUSD5, PRPS1, MYH14, CCT3, SRI, COPS3, RARS1, ALDOA, SF3B1, IRS4, NAA15, BSG, PABPC4, SLC19A2, PFKM, ABCE1, ANXA7, ASNS, RPS18, RPL35A, PSAT1, TUBB2B, DDX6, RPS7, RPS2, VPS37C, PROCR, SLC1A3, RAB1B, HNRNPL, JAM3, PURA, TBC1D10B, CD47, RAB13, HNRNPUL1, CLTC, CEP55, UBE2L3, JUP, STIP1, GNG5, TARDBP, DDX1, HSBP1, FARSB, PSMD11, RPL9, APRT, TXN, DNAJC7, PTP4A2, RHOA, ATP6V1A, GJA1, CD82, CD9, TUBB4A, UCHL5, CKB, BUB3, SEC22B, IGSF8, AMER1, ARHGDIA, THRAP3, TRIM28, CDC42, TUBA1B, NCAM1, PLSCR1, SRSF7, IGF2R, CORO1A, MYH9, RACK1, EIF4A1, CDKN2A, GMPS, CC2D1A, AKT1, DDI2, AIMP1, YWHAB, MPZL1, KLHL9, SLC7A2, APOC3, CAD, RPL4, RALB, DYNC1LI1, CD276, LMAN2, DPYSL2, XRCC6, LARS1, GART, PSMB5, INA, PNN, ITGB1, KLHL11, RPL13, PRKAR2A, TFRC, RDX, BCLAF1, TENM3, MARCKS, ENO1, SLC44A2, SF3B3, OBSL1, RPL6, RAN, PDCD6IP, MSN, KLHL22, CHMP1B, TSPAN9, AP2B1, XRN2, RSL1D1, RHEB, SRP14, TOM1, NSF, MCAM, SAMHD1, HSPB1, RAB35, EHD1, NSFL1C, CNP, PKM, CANX, PTK7, SRSF2, ASS1, SCAMP2, TXNL1, GALK1, RAB9A, MARCKSL1, VPS25, PRPS2, STX12, AARS1, GNA11, PYGL, MAPRE2, PIP5K1A, DNAJA2, CAPZA1, RAB5C, RPL18, RAP1A, STAU2, SLC44A1, DSG2, PHGDH, SKP1, GRB2, EIF3L, EIF6, CUL1, STAMBP, TRIM32, DNM1L, WDR77, RPS15A, RPL15, RAP2A, HLA-A, DAG1, CDK1, PSMC5, CPNE1, SNRPA1, GOLGA3, SH3GL1, PACSIN2, EFNB1, GNA13, MOXD1, PSMB4, ZC3HAV1, SLC7A1, CUL7, UPF1, VPS36, SNRNP70, GPS1, GPX3, PRNP, ELP1, SMC4, SERINC3, SNRNP40, EEF1B2, YARS1, RBM8A, PSMB1, WBP2, APOB, RPL21, PRDX2, B2M, EPS15, PSMA3, SVIP, CHMP2A, DHFR, VPS4A, DDX17, PSMD12, CUL4B, PRPF19, HNRNPH1, ENPP1, SNRNP200, F13A1, SLITRK5, EIF3E, COPE, GOLIM4, ARPC3, TPP2, RPL5, TUBB, CCT8, HNRNPU, HSPA5, DYNC1I2, M6PR, CD151, RHOG, CPNE8, EIF4E, GDI2, PCBP1, RRAS2, AHCY, RP2, ANXA11, CHMP4B, RAB21, MTHFD1, EZR, SLC1A5, NMT1, CCT7, MCM7, RPL7A, RPS25, TSPAN6, GAPDH, GLA, SFPQ, PRDX1, RPS16, SLC16A1, MTA2, DDX5, DARS1, KHDRBS1, SLC38A1, PRMT5, VAMP3, RPS3, EIF3B, ANXA6, SYNGR2, LDHB, RPL3, SUPT16H, POLR2A, LDLR, SLC29A1, NCR3LG1, ATP6V0D1, UBXN1, HYOU1, VPS28, TAGLN2, PSMD8, PSMB7, SPAST, MYH10, POLR2B, ATP1A1, RPS3A, PTGFRN, HSPA4, PPP1CB, FERMT3, FBXW11, CPNE3, KPNA2, F11R, SLC20A2, GCN1, MAPK3, DYNC1H1, BTBD9, ELAVL1, IST1, CCT5, DNAJA1, MYO1D, FUBP3, RCC1, SKIC8, SLC2A1, PEBP1, MKRN2, EEF2, KIRREL1, FARSA, VARS1, MVB12A, TRAFD1, SMPDL3B, KIF23, IMPDH2, PRPSAP2, TTLL12, UBE2M, SLC3A2, CCT4, RPS4X, CFL1, TFG, CACNA2D2, ATP1B3, H4C1, VPS35, TUBB4B, ACO1, RPS13, PSMC3, VCP, HNRNPC, PRPF8, RAB7A, HSP90AA1, CAPN7, HSPA8, RPL27, PRMT1, RPL10A, NEFL, PSMD2, YKT6, RPLP2, ARCN1, YBX3, ADRM1, CHMP3, FAF1, COPB2, RAP1B, KLHL13, PRPSAP1, PSMD1, PSMA2, HERC1, VPS37D, GANAB, RRM1, VPS37B, RPS8, CACYBP, EIF3A, HNRNPM, HNRNPA3, PPIA, CACNA2D1, HSP90AB1, RAD23A, UBE3A, CD99, ANGEL1, NEDD4L, RUVBL2, YWHAE, MAP4K4, RAB10, SSRP1, PGK1, SLC7A5, ZRANB2, SNX9, PSMB6, ROBO1, RPL8, RACGAP1, HNRNPA0, RPS9, STUB1, GLIPR2, PRKDC, CHMP4A, ZCCHC3, GNAI3, PSMA1, PACSIN3, NONO, EEF1G, AP2M1, HTATSF1, LSR, SERINC1, PSMB3, YWHAH, NPM1, CCAR2, SNX18, PSMD3, MATR3, SLC38A2, PEF1, NAPA, ROR2, COPA, PSMB2, MLF2, HGS, LRRC57, SCARB1, PDCD6, ADAM10, RAB8A, PSMA7, NEFM, VIM, IGSF3, HNRNPDL, SDCBP, STRAP, WDR6, GEMIN4, YBX1, FLNA, CPNE2, DCD, GNG12, OXSR1, MCM6, FERMT2, ARRDC1, XRCC5, USP25, WDR48, NOP58, ITGA4, SQSTM1, UBA1
Column: LSA-2023-01972_TableS10.xlsx-Results_SET5-Gene_names

Paper: PMC10267514 (part 1 of 4)
